Source: Rummagene, which extracts columns of genes from supplementary tables. Genes are given as human symbols even where the study used another organism, and not in the table's order.

Genes (10): MYL3 MX2 PPARG RSAD2 MYH3 IFIT1 PPARGC1A IRF7 MYH8 MYL1
Column: 12890_2024_Article_2952.nxml-Table_3-Gene_name

Paper: PMC10949728
